Source: Rummagene, which extracts columns of genes from supplementary tables. Genes are given as human symbols even where the study used another organism, and not in the table's order.

Genes (10): VTN CFHR1 CFHR2 CFI CLU CFHR3 CFHR4 CFHR5 FH OCA2
Column: v1.xml-Table_2-Alternate_Name_s

Paper: PMC13501142
